Paper: PMC10082529
Gene lists read by software from the paper's tables and supplementary files (Rummagene). Names were converted to human gene symbols, whatever the organism studied; row order is not kept.

Column: 13148_2023_Article_1473.nxml--Target_Gene
Caption: cord blood DNA methylation are visualized in the Manhattan plot (Additional file 1: Fig. S**2**)  CpGs in cord blood associated with intrauterine diabetes exposureLRRC8BDNM3FAM163AMBOAT2HLA-DMBGSNOATARID5BZC3H7AATP6V0A1RAP1GAP2TTC28
Genes (12): FAM163A, ZC3H7A, DNM3, OAT, MBOAT2, RAP1GAP2, LRRC8B, HLA-DMB, TTC28, ARID5B, ATP6V0A1, GSN
